Paper: PMC13728178
Source: Rummagene, which extracts columns of genes from supplementary tables. Genes are given as human symbols even where the study used another organism, and not in the table's order.

Column: 43856_2026_1956_MOESM2_ESM.pdf-1-Name
Genes (13): TCF3, UBTF, FOXP3, MYC, KDM5B, POU5F1, POLR2A, ILF3, EP300, ILF2, ESR2, CCNE1, ESR1
